Gene lists read by software from the paper's tables and supplementary files (Rummagene). Names were converted to human gene symbols, whatever the organism studied; row order is not kept.

Genes (31): PPP1R3C, FOXE1, HIC1, SYNE1, WIF1, GATA5, AKAP12, RASSF1, IKZF1, NPY, NDRG4, EFHD1, SFRP2, SEPTIN9, VIM, NGFR, PAX5, ALX4, ITGA4, TFPI2, NEUROG1, SDC2, DLEC1, CDKN2A, PCDH10, RB1, PENK, RUNX3, BCAT1, DLC1, TMEFF2
Column: pone.0155095.s007.docx-0-Target_methylated_gene
Caption: and X.Y. Wang independently extracted relevant data from each article using a standardized form (**S1 Table**)  Characteristics of the 39 included studies.(DOCX)  Click here for additional data file

Paper: PMC4861294
